Paper: PMC11206498
Source: Rummagene, which extracts columns of genes from supplementary tables. Genes are given as human symbols even where the study used another organism, and not in the table's order.

Column: pharmaceuticals-17-00673.nxml-Table_1-Gene_Symbol
Genes (12): ACTB CASP3 CD44 MYCN TP53 CASP9 CASP7 BIRC3 FAS BID BAX GAPDH
